Paper: PMC9020096
Source: Rummagene, which extracts columns of genes from supplementary tables. Genes are given as human symbols even where the study used another organism, and not in the table's order.

Column: mmc1.docx-1-Protein_1
Caption: Supplemental Figures and Tables
Genes (21): BGN, CCL2, CCR2, CD68, CD74, COL1A1, COL1A2, COL3A1, CYGB, CYP7A1, CYP8B1, DGAT2, GAPDH, LOXL2, LUM, MYLIP, PCSK9, SREBF2, TGFB1, TGFBI, TLR4
